Paper: PMC13597433
Gene lists read by software from the paper's tables and supplementary files (Rummagene). Names were converted to human gene symbols, whatever the organism studied; row order is not kept.

Column: v1.xml-Table_2-Gene
Genes (6): MAPK3, HSP90AA1, STAT1, PTPN11, SRC, MAPK1
